Paper: PMC5342753
Gene lists read by software from the paper's tables and supplementary files (Rummagene). Names were converted to human gene symbols, whatever the organism studied; row order is not kept.

Column: oncotarget-07-75468-s002.docx-0-Gene_Symbol
Caption: in the identification of 330 unique proteins, including 137 up-regulated and 193 down-regulated proteins. **Supplementary Table S1**
Genes (29): RPLP2 DYNLT1 TMEM214 ACTA2 PCID2 S100A4 CNOT9 LYZ APOA4 BID SEPTIN11 RFC5 AK3 CYBB SYNM TECR NCKAP1L DEK IQGAP2 LYN BIN1 SRSF3 CD14 ITGB2 PEX5 MAP1S LAMB2 SSR3 PALM2AKAP2
